Gene lists read by software from the paper's tables and supplementary files (Rummagene). Names were converted to human gene symbols, whatever the organism studied; row order is not kept.

Genes (6): KAT2A, TADA2A, GTF2H2, GTF2H3, MED4, SP1
Column: 41421_2024_690_MOESM1_ESM.pdf-11-Type_Protein_name

Genes (12): SMAD4, IRF1, AATF, SMAD2, FHL2, ETS1, ESR1, NUPR1, STAT3, ING1, PAX5, TSC22D3
Column: 41421_2024_690_MOESM1_ESM.pdf-15-TP73EGR1BCL6

Genes (17): PPARG, SP3, MYB, ETS2, SMAD3, NFYA, TWIST1, GLI1, HDAC1, CREB1, CEBPD, CDX2, NR1I2, CIITA, CREM, HSF1, SREBF1
Column: 41421_2024_690_MOESM1_ESM.pdf-16-TBPTP63

Genes (23): GTF3C1, SIN3A, ATXN7, MMS19, CBX3, POLR1E, GTF2H3, POLR1B, CEBPZ, TCEA1, GTF2H4, RTF1, USP22, TAF9, POLR1C, SUPT3H, CDC73, SP1, TRIM28, RB1CC1, PSMD10, MED1, CHD3
Column: 41421_2024_690_MOESM1_ESM.pdf-17-MED4

Genes (23): MAPK8, NFKBIA, CREB1, TBP, ERCC4, MXD1, BCL2, PTGS2, DDIT3, CDKN2B, WRN, CDKN1A, FAS, ATF4, ATG5, CEBPB, NFKB1, CREBBP, SOCS2, GCLC, NGFR, SIRT6, TERF2
Column: 41421_2024_690_MOESM1_ESM.pdf-17-Unnamed_0

Genes (19): MYCN, CREBBP, ABL1, ATF2, SP1, AR, NFKB1, PML, E2F1, ATF4, FOS, STAT1, RELA, EP300, ATM, IRF1, TFAP2A, FOXO3, TP53
Column: 41421_2024_690_MOESM1_ESM.pdf-17-Unnamed_2

Paper: PMC11139929
